Paper: PMC12808120
Gene lists read by software from the paper's tables and supplementary files (Rummagene). Names were converted to human gene symbols, whatever the organism studied; row order is not kept.

Column: 41467_2025_67261_MOESM3_ESM.xlsx-99CGG_delCGG_GCrich_IDs-Unnamed_6
Genes (254): PRPF19, PABPC1, PPM1H, DCPS, FAU, RPL15, CDH15, HNRNPH2, MRPS28, RPL27A, KRT10, MRPL44, NPM1, RPS26, RPS10, IGHMBP2, PHB1, AMBP, BTBD8, RPL37A, EIF2AK2, GNL3, FTSJ3, RPS3, DSTN, SRSF7, PCCB, RPS24, PURB, SART3, RPA1, GRWD1, EFTUD2, RPL37, RPS9, MRPL15, SRP14, MRPS18B, GLYR1, RPL7A, RPS4X, PDCD11, RPL13A, RPL27, MRPS2, RPL29, PTCD3, TUBB3, RPS15A, HADHB, GRSF1, MRPL57, CLTB, HNRNPA2B1, GAPDH, WDR46, XRCC5, RPL35, RPL24, TCP1, MRPL37, RPL30, RPL19, MRPS7, MRPS18A, KRT9, PYCR2, RPL23A, EIF4A3, MRPS22, MRPS9, YBX1, DBT, UPF1, DICER1, PGAM5, NOP2, PRKRA, MRPL38, H2AC6, SLC25A10, RPL3L, RPL36, RPS13, RPL8, H2AC21, BCAS2, H1-2, RPS6, DYNC1H1, MYO1B, POLR1C, DNAJC9, RBP4, MRPS26, RPLP1, SLC25A4, SF3B6, PABPC4, RPL13, EHMT2, FBL, HNRNPUL1, RPS17, SLC25A13, MRPL52, MRPS23, RPS16, DDX21, RPL18A, MRPL47, RPL5, RPL28, PC, BCORL1, NUCLEOLIN, RPS29, STAU1, RPL26L1, C8orf33, MRPS24, KRT1, HNRNPUL2, SMARCA5, TRA2A, SLC25A11, RPS23, VGF, RPL12, NDUFS2, MRPL1, RPL14, HNRNPH1, RPL17, KCNK3, PPM1G, MRPL21, LDHB, HNRNPU, CSK, MACROH2A2, H1-3, RPL31, RPLP2, ILF2, MCCC2, PURA, SERPINC1, ERH, SF3B3, BANF1, HNRNPH3, RPS3A, DNAJC11, FBLL1, SLC25A5, ADAR, MACROH2A1, FLNC, MRPS16, RPL18, ALB, ACAA2, CTCF, MRPL13, ERAL1, AP1M1, DHX9, EEF2, ATP5F1A, MRPL28, RPL32, RPS25, RPS14, MRPL24, ACACA, HNRNPM, SRRM2, MCCC1, H1-0, HSPB1, SRSF1, RPL21, RPS7, HNRNPF, H1-5, FLNA, RPS27A, PCCA, SRSF10, RPL7, H2AC7, RPS15, DHX30, CAD, TRA2B, TXLNG, IGF2BP3, PHB2, MRPS5, GRIK4, RPL3, MRPL45, RPS18, RPS8, PA2G4, RPL26, ATP5F1C, DHX15, HSPA8, RPL34, KIF20B, RPL35A, H1-10, MRPL39, H4C1, DDX27, KRT2, TIMM23, SRP68, HNRNPR, SNRPE, DAP3, H2BK1, MRPL43, PYCR1, RPL4, MRPS34, LARP7, TF, RPS12, RSL1D1, SF3B4, SNRPD1, COPZ1, RPS2, HADHA, KIF18B, RPL6, MRPS25, MRPL23, ACTG1, TXN, FERMT2, SERPINA1, RPL10A, RPS5, ZNF747, RPL11, SF3B1, RPL22, SLC25A6, RBM28, PSMD3

Column: 41467_2025_67261_MOESM3_ESM.xlsx-99CGG_delCGG_GCrich_STATS-Unnamed_3
Genes (93): RPL27, PHB1, RPL14, DBT, LDHB, RPL24, RPL30, RPL6, RPL35A, PCCA, RPL37A, H1-2, RPS13, RPL27A, RPS17, RPS2, RPS15, RPL28, RPL31, PURB, RPL13, RPS8, DCPS, ERH, RPS9, XRCC5, KIF20B, PGAM5, RPL37, H1-10, IGF2BP3, MRPL15, TUBB3, PHB2, RPL23A, H1-5, SLC25A4, RSL1D1, HNRNPU, SF3B1, RPL18, RPS3A, ACTG1, RPS27A, RPL4, ILF2, RPS6, RPL34, AMBP, RPS24, HNRNPM, RPL3, RPL12, MCCC2, HNRNPF, PRKRA, RPL7A, GRSF1, RPL15, RPL17, NPM1, TRA2B, MRPS34, RPS26, RPL35, DHX30, EFTUD2, RPL32, GNL3, RPS23, RPS25, RPL29, H4C1, RPL19, PCCB, RPL18A, RPL26, RPL21, RPL7, NUCLEOLIN, RPL22, FTSJ3, YBX1, RPL13A, PABPC4, RPL8, RPS7, RPS29, RPS4X, MRPL37, DHX9, PURA, SERPINA1

Column: 41467_2025_67261_MOESM3_ESM.xlsx-99CGG_vs_23CGG_IDs-Unnamed_6
Genes (223): MRPS26, SF3B4, SNRPE, KIF20B, KRT10, RPL32, RPS6, MRPS2, MRPL21, HNRNPF, HSPA8, H2AC6, RPL7A, RPL37, GRWD1, RPL27, PCCB, MRPL43, HNRNPH1, HNRNPR, RPS27A, PURA, MRPL28, COPZ1, RPL3, SLC25A5, TUBB3, DHX9, PURB, MRPL37, ZNF747, MRPL38, KRT2, RSL1D1, RPL31, RPL11, EFTUD2, CAD, MYO1B, YBX1, PA2G4, UPF1, GRSF1, FAM20B, RPL8, FLNA, RPS24, TRA2A, FTSJ3, EPHA5, HADHA, MRPS18B, MACROH2A2, RPL10A, TF, RPS19, GNL3, LDHB, AMBP, RPL23A, PTCD3, EIF4A3, BCORL1, STAU1, FBL, BLTP3A, MRPL15, DAP3, PHB1, FBLL1, RPL24, RPL4, RPL15, RPS18, SERPINA1, PYCR1, RPS2, XRCC5, PRPF19, TXN, DHX30, PC, HNRNPUL1, DICER1, RPL34, RPL37A, RPS23, VGF, MRPL1, MRPL47, H2AC7, SF3B3, TCP1, HSPD1, RPS26, HNRNPU, PABPC1, SRP9, MRPS16, RPS13, RPS15, SART3, H2BC13, H1-5, CTCF, ILF2, RPL35, MRPS5, H1-2, MRPS25, MRPL45, RPL29, RPS9, NPM3, BCAS2, GAPDH, CLTB, SLC25A10, DBT, NOP2, ATP8B1, ARHGAP20, RPS3A, IGF2BP3, HNRNPA2B1, GLYR1, FERMT2, CDH15, RPL36, TXLNG, NPAS3, DNAJC9, RPL22, DHX15, MRPL52, RPS25, RPLP1, RPS17, H2AC21, ALB, EIF2AK2, KRT1, SF3B1, DCPS, WDR46, THRAP3, PDCD11, ERAL1, MCCC1, RPL6, H4C1, NUCLEOLIN, DDX27, MRPS28, RPL14, SNRPD1, PCCA, TRA2B, NPM1, RPL19, RPL18A, MRPS9, HNRNPH2, HNRNPH3, RPS14, ALMS1, RPL35A, SRSF10, TXN2, RPL17, H2BK1, HNRNPM, KRT9, RPS3, RBM28, RPS12, RPL13A, AP1M1, RPL30, H2AX, LDHA, MACROH2A1, PGAM5, TAGLN, SF3B6, PSMD3, PYCR2, RPL27A, ACACA, RPLP2, PHB2, RPL21, RPL18, RBP4, FAU, MCCC2, RPL13, RPL5, RPS5, RPS29, RPS7, MRPS34, RPS10, RPS15A, ATP5F1C, SENP5, PRKRA, SLC25A13, MRPL23, MRPL13, SRP14, C8orf33, H1-10, GLT8D2, H2BC14, FCRL3, TOP1, RPL7, PABPC4, SERPINC1, LARP7, RPL12, RPS8

Column: 41467_2025_67261_MOESM3_ESM.xlsx-99CGG_vs_23CGG_STATS-Unnamed_3
Genes (116): RPS15A, MRPS5, RPL12, RPL8, NOP2, GRSF1, RPS14, H2AC21, RPL27A, RPL19, RPL35, RPL14, H4C1, DAP3, SERPINA1, CDH15, RPL4, TUBB3, KIF20B, RPL13A, PHB1, VGF, RPL24, RPL35A, H2AX, RPS9, RPS13, RPS3A, RPL37, PURA, MRPL37, MYO1B, PCCA, SF3B1, H2AC6, DBT, RPL27, DHX9, NPM3, RPL37A, PCCB, FBL, RPS23, RPS29, RPS8, SERPINC1, RPS25, RPS2, RPS27A, EFTUD2, RPL21, MRPS18B, H1-2, RPS7, HNRNPH1, RPL32, EIF4A3, RPL15, IGF2BP3, PTCD3, AMBP, HNRNPF, RPL17, RPL23A, MRPL15, RPL30, RPL3, TRA2B, RPS6, RPS24, NUCLEOLIN, XRCC5, DNAJC9, RPL31, MACROH2A1, HNRNPUL1, RPL7, RPS26, RPL22, HNRNPM, DCPS, RBP4, SRP14, MCCC2, RPS15, RPL10A, RPLP1, RPS5, FTSJ3, SLC25A5, H2BC13, RPL7A, RPL18, BCAS2, TXN, DHX30, H1-10, RPL6, H1-5, MRPL23, PGAM5, RPL13, PURB, RPL18A, FLNA, HNRNPR, RSL1D1, PABPC4, RPL29, PHB2, NPM1, RPL34, GNL3, YBX1, RPS17, ILF2
